Paper: PMC13131010
Source: Rummagene, which extracts columns of genes from supplementary tables. Genes are given as human symbols even where the study used another organism, and not in the table's order.

Column: v1.xml-Table_1-Enzyme
Genes (12): FUT3 FUCA2 FUT9 FUCA1 FUT1 POFUT4 FUT8 FUT6 FUT4 POFUT3 FUT7 FUT2
